Source: Rummagene, which extracts columns of genes from supplementary tables. Genes are given as human symbols even where the study used another organism, and not in the table's order.

Genes (318): AATF ABCF2 ACADM ACADS ACADVL ACTN3 ADGRA3 AGO2 AK1 ALAD ANAPC5 API5 APOD APOOL ARF4 ARHGAP18 ARHGEF6 ARIH2 ARL1 ARL2BP ASF1B ATF4 ATG4A ATG4D ATP2A1 ATP2A2 ATP5ME ATP6V1B2 ATXN10 AVEN AVPI1 AZI2 B4GALT1 BABAM2 BAG2 BCAR3 BCHE BCL2L14 BEX2 BHLHE41 BLOC1S2 BRD3 BTBD10 C1QBP CAST CCDC112 CCDC32 CCDC8 CCL3 CCND2 CDC42EP3 CDK16 CDK8 CDO1 CHCHD10 CINP CITED2 COQ2 COQ8A COX7A2L CPT1B CRABP2 CRAT CRTC1 CSNK1A1 CSNK1D CSNK2A1 CST3 CTSB CUL1 CUL3 CXXC5 CYC1 CYP26A1 DBNDD2 DCTPP1 DDC DDO DECR1 DICER1 DLGAP4 DLK1 DNAJB5 DNTTIP1 DRC3 DTNA DUSP10 DUSP3 DUSP7 ECH1 ECI2 EEPD1 EHBP1L1 EIF3I EIF4EBP1 EMCN ENO3 EPDR1 ETFB FAHD2A FANCC FCGRT FH FOXO4 FOXP1 FRMD3 FXR1 GATD3 GGA2 GJA1 GNAS GNGT2 GPI GRHPR GSR GYS1 HABP4 HACD1 HADH HCCS HEXD HMGB1 HOOK2 IDH2 IDH3G IGF2 IMPDH2 KCMF1 KCNN3 KCNQ3 KIF1C KLC1 LDHB LIN37 LMBRD1 LMO4 LNPK LPL LRRC2 LRRC28 LYSMD1 MACROD1 MANBA MAP1A MAP1LC3B MAP2K1 MAP3K4 MAPK6 MAPKAPK3 MAPRE2 MBTPS2 MCCC1 MCUR1 MKRN1 MLLT10 MLXIP MLYCD MRPL28 MRPL39 MRPS23 MUSTN1 MYH1 MYH10 MYH8 MYL2 MYL3 MYLK2 MYOM3 NABP2 NAGA NCOA1 NDEL1 NDRG1 NDUFB1 NDUFS7 NECTIN3 NEDD4 NEK6 NIPSNAP2 NME4 NMRK2 NPM1 NRSN1 NSD3 NSFL1C NTRK2 OGN ORC4 OXSM PACRG PAIP2 PAK1 PALMD PARK7 PBRM1 PCBP2 PCCB PCNP PCTP PDE4A PDE4B PDE4D PDE7A PDE8A PDK4 PDLIM1 PDLIM7 PELO PEX5 PFKFB1 PFKM PGAM2 PGM1 PIAS2 PIR PKM PLA1A PLCB1 PLCL2 PLN PPA1 PPP1R2 PRELID1 PROS1 PRRC2A PRRT1 PSIP1 PSMD14 PTCD3 PTGES PTGR3 PTMA PWP1 R3HDM2 RAB11A RAB11B RAB31 RALA RAMP1 RETSAT RNF121 RNF144B RNF217 RNF34 ROCK2 RORA RPIA RPL26 RPL7 RPS11 RPS6KA3 RSPRY1 S100A14 S100A16 S100PBP SAR1B SASH1 SCN1B SCYL2 SCYL3 SDHB SELL SENP2 SF3A2 SFRP1 SH3BGR SIX1 SLC16A3 SLC16A6 SLC22A1 SLC22A3 SLC25A34 SLC39A10 SLC71A2 SLC8A1 SMTNL1 SNN SOCS1 SOX6 SPOCK2 SULT1C2 SYNGR1 SYS1 TAF6 TASP1 TAX1BP1 TCEA3 TEX2 TMED5 TMOD1 TNNC1 TNNT1 TNNT3 TOMM34 TOMM40L TPX2 TRAF3IP3 TSHZ1 TTYH1 TXNIP TXNRD2 UBAP2L UBC UBE2J1 UBE3B UBR5 UCHL1 UCK2 UCP3 UFSP2 UROD VAMP2 VEGFA VPS72 WNK2 WWC2 ZFAND5 ZMYND11
Column: pone.0007399.s001.xls-Supplementary_File_1-Gene
Caption: sets with a significant effect of age at a False Discovery Rate (FDR)<0.10. Supplementary **Table S1**  Affymetrix Probe Sets and Annotations with Significant Genotype and Age Effects FDR<0.10(0.12 MB DOC)  Click here for additional data file

Paper: PMC2756960
